Paper: PMC9822106 (part 174 of 178)
Source: Rummagene, which extracts columns of genes from supplementary tables. Genes are given as human symbols even where the study used another organism, and not in the table's order.

Column: pcbi.1010761.s009.xlsx-Fib_GEMs-V5639
Genes (12): GOLGA7B, LMO2, ABCB4, ZNF347, OMD, NEFL, KRTDAP, MMP12, LAIR1, TASL, SCIMP, KRT13

Column: pcbi.1010761.s009.xlsx-Fib_GEMs-V5640
Genes (15): CUL9, MTSS1, PDIK1L, PDGFD, RIPK3, BANK1, SLC18A2, ATP10A, GATA2, CTSV, TNFRSF4, GATA3, ACACB, GUCY1A1, SSTR3

Column: pcbi.1010761.s009.xlsx-Fib_GEMs-V5641
Genes (12): CXCR2, ADAP1, PEAR1, RAB11FIP4, NCOR2, ADCK1, SELE, BCL2L11, AMTN, SLC16A6, NKG7, MPZ

Column: pcbi.1010761.s009.xlsx-Fib_GEMs-V5642
Genes (13): GPR35, ITGA1, PECAM1, SCN3B, DEPDC5, IRAG2, PDE1B, NRGN, ZNF284, MCEMP1, ZNF665, APBA2, ATP1B3

Column: pcbi.1010761.s009.xlsx-Fib_GEMs-V5643
Genes (18): MORN3, LRRC2, SOX17, PLXNC1, AREG, LIPT2, ST3GAL5, P2RY14, ST6GALNAC3, FXYD1, LAT2, SLC16A3, KCNN4, RNF157, GZMM, CEACAM4, YY2, CLDN10

Column: pcbi.1010761.s009.xlsx-Fib_GEMs-V5644
Genes (15): ZNG1B, OSBPL7, PCED1B, VMO1, KRT14, CASP10, NIBAN1, L1TD1, CENPF, SNX30, TKTL1, PRKAR2B, ADARB1, CYBB, ZNF793

Column: pcbi.1010761.s009.xlsx-Fib_GEMs-V5645
Genes (12): SFRP4, ZCCHC18, L1TD1, BCAT1, ANKRD55, GOLGA7B, NPIPB4, CD226, NEIL1, MS4A1, TNF, ALDH1A1

Column: pcbi.1010761.s009.xlsx-Fib_GEMs-V5646
Genes (15): ZBTB21, CHN2, PDE2A, GOLGA7B, ACE, CCL13, ZNF441, ESAM, RASGRP3, TADA2B, MSLN, SYP, SAMSN1, VNN2, GPR132

Column: pcbi.1010761.s009.xlsx-Fib_GEMs-V5647
Genes (13): PRICKLE4, ZNF398, IGSF6, CXCL8, CST1, ZNF287, NPC2, BCAM, RAMP1, SLC16A6, APBA2, LYVE1, BNC2

Column: pcbi.1010761.s009.xlsx-Fib_GEMs-V5648
Genes (15): TBX21, TMEM154, ZNF296, FOXP4, PRRT2, ZNF606, CXCL6, TGM1, SEMA3C, SULT1C4, APOLD1, CEP128, ABCA7, EMCN, HPSE

Column: pcbi.1010761.s009.xlsx-Fib_GEMs-V5649
Genes (15): AGMAT, STEAP1, SERPINI1, THBD, UBE2C, VPREB3, KLHL6, EPHX2, ENTPD1, ITM2A, KIF5C, FAM117A, CD209, FAM25A, RELN

Column: pcbi.1010761.s009.xlsx-Fib_GEMs-V5650
Genes (13): H1-3, MYBL1, AFF3, SLC22A15, JAG2, PCDH1, CXorf65, LYNX1, C5AR1, GZMA, SFN, PDCD1, GPR35

Column: pcbi.1010761.s009.xlsx-Fib_GEMs-V5651
Genes (15): TMPRSS11E, AKR1B10, PCDH1, UBE2C, SLCO4A1, MZB1, ST6GAL1, IL1RN, NKG7, TK1, NTRK2, ARHGAP25, TMEM144, ZNF564, CPEB3

Column: pcbi.1010761.s009.xlsx-Fib_GEMs-V5652
Genes (15): FGR, CDH5, VAV1, MTMR11, NLRX1, TMOD2, KRT6B, EDN1, ZNF786, MT1H, IL13RA2, GSDMB, AHCYL2, TIGD7, FAM3D

Column: pcbi.1010761.s009.xlsx-Fib_GEMs-V5653
Genes (16): ACSS2, SLC40A1, SST, LMTK1, FUT7, DEFB4A, LCE3D, AQP3, GPR35, AQP9, KBTBD11, ZNF280B, GZMH, ZNF10, BEX2, MLC1

Column: pcbi.1010761.s009.xlsx-Fib_GEMs-V5654
Genes (15): COLEC12, CX3CR1, TMOD2, TUBGCP4, GLT1D1, ZNF813, RETN, OLIG1, SLCO4A1, SYT5, CENPL, ZNF585B, CIITA, GNA15, DAPP1

Column: pcbi.1010761.s009.xlsx-Fib_GEMs-V5655
Genes (19): TLR6, PIAS3, NSG1, TRIM58, NCAM1, CLDN3, RNF19B, ITGA6, ZBED2, PNP, TACC3, ATP8A1, LAX1, CCR1, PELI3, DPT, IL24, IL10RA, ITGAM

Column: pcbi.1010761.s009.xlsx-Fib_GEMs-V5656
Genes (14): OMD, UBASH3A, TMEM154, ACKR4, OSGEPL1, SYTL3, TAMALIN, TESPA1, FAM53B, NUSAP1, LYG2, SERPINB2, NUAK2, THBS4

Column: pcbi.1010761.s009.xlsx-Fib_GEMs-V5657
Genes (12): KBTBD11, RPTOR, NCF1, CD6, PDZD4, CLCA2, EPB42, ZMAT1, KCNQ1, GSPT2, ZNF813, NUSAP1

Column: pcbi.1010761.s009.xlsx-Fib_GEMs-V5658
Genes (15): EXOC6, TGFB3, ZCWPW1, ENHO, CD300A, S100B, SFN, ANXA3, LEF1, AURKB, HOXD9, RTKN2, SH3BGRL2, DAPK1, SLAMF6

Column: pcbi.1010761.s009.xlsx-Fib_GEMs-V5659
Genes (14): TBXAS1, TLR6, ZNF180, CCL11, RLN2, APOBEC3A, MPZL2, PDGFRA, SH2D3A, TIPE2, ZNF841, HSPA1L, CARNS1, GSTA1

Column: pcbi.1010761.s009.xlsx-Fib_GEMs-V5660
Genes (12): PPM1L, ZBP1, TNNT1, UBE2C, HP, PARD6A, RGL4, DPEP2, DSC3, PITPNM2, GZMH, ST6GAL1

Column: pcbi.1010761.s009.xlsx-Fib_GEMs-V5661
Genes (17): KRT17, ST6GALNAC3, TM4SF18, SLC9A8, EOMES, FIG4, SCAF8, MMP9, ZNF736, CD70, TNFRSF9, CD38, TESC, MME, KLHL3, GRAP, MS4A6A

Column: pcbi.1010761.s009.xlsx-Fib_GEMs-V5662
Genes (15): TMEM144, PODXL, CYSRT1, IL2, LDLRAD4, TIAM1, LILRB2, FGF4, TBX21, FUT4, MZB1, RAP1GAP2, CLCA4, SCGB3A1, AZGP1

Column: pcbi.1010761.s009.xlsx-Fib_GEMs-V5663
Genes (14): PTGS2, ZNF467, SMIM5, FCER1G, KRT81, CD27, KCNE3, MICB, ZSCAN12, DEGS2, TRAPPC9, NUSAP1, GKAP1, TRIM66

Column: pcbi.1010761.s009.xlsx-Fib_GEMs-V5664
Genes (19): PIGR, ST6GAL1, RNF144B, CST6, SELP, SPNS2, MS4A4A, S100A12, RGS9, IVL, DEFB4A, TLR6, CD244, ZGLP1, TIGD7, SIRPB2, NCR1, MT1H, RBM12B

Column: pcbi.1010761.s009.xlsx-Fib_GEMs-V5665
Genes (17): FCHO1, GREM1, LRRC2, SSX2IP, MILR1, ZNF75D, SLC16A6, PHKA2, CEBPA, PTCH1, HCK, CYSLTR2, EPCIP, DAPK1, CRCT1, SPP1, PIK3CG

Column: pcbi.1010761.s009.xlsx-Fib_GEMs-V5666
Genes (17): PCDH12, LPL, CRABP2, FGL2, PRDM15, PIK3CG, SCGB3A1, CYBB, FNDC1, COL5A3, SLC45A3, BRPF3, PDE6B, LILRA5, FCGBP, ACTC1, CES4A

Column: pcbi.1010761.s009.xlsx-Fib_GEMs-V5667
Genes (11): ZNF273, SLC7A6, CD8A, HSPB8, SEL1L3, TLR1, IL36RN, ACP3, GRAP2, ALDH3A1, FBP1

Column: pcbi.1010761.s009.xlsx-Fib_GEMs-V5668
Genes (14): SPSB2, JSRP1, SOX2, NINL, FZD10, EPHB6, CDA, CEBPA, TESC, AKAP5, FASLG, AGAP2, MAGEE1, NXPH4

Column: pcbi.1010761.s009.xlsx-Fib_GEMs-V5669
Genes (14): P2RY13, MAP2K6, TK1, MYO15B, SOX18, SNCA, CCL13, C3, TFEC, PFKFB4, APOBR, CPA3, SERPINB4, SFRP2

Column: pcbi.1010761.s009.xlsx-Fib_GEMs-V5670
Genes (16): ZNF564, MORN3, GARIN2, CHI3L2, ZMAT1, CATSPER2, PNP, ADGRG3, UBE3D, CCL18, CXCL11, CYP3A5, MRPS31, ZSCAN12, AKR1C3, ELAPOR1

Column: pcbi.1010761.s009.xlsx-Fib_GEMs-V5671
Genes (17): TTC9, KLRF1, ABHD15, ALOX5, CRACR2A, LRRC2, CD226, PI16, CD1D, RGS9, NFE2, ZNF280C, TNFSF4, ALDH1A1, CD177, MMP13, TIMD4

Column: pcbi.1010761.s009.xlsx-Fib_GEMs-V5672
Genes (13): CHI3L2, PADI4, TIE1, PLEKHN1, ERMAP, TMEM255B, TNXB, ACTA1, ASRGL1, WFDC1, PADI2, ZNF813, FAM3D

Column: pcbi.1010761.s009.xlsx-Fib_GEMs-V5673
Genes (15): SYP, TMPRSS11D, AGAP4, TMEM273, PHF7, NCOA6, TSHZ2, KLHL25, CNTNAP3B, TMCC3, SLC25A35, SARM1, KLF16, NCDN, PRAM1

Column: pcbi.1010761.s009.xlsx-Fib_GEMs-V5674
Genes (16): SLA2, MSR1, SH2D1A, PRSS8, CENPM, TBXAS1, CST1, ZNF773, FIZ1, NDOR1, SENP3, PTGDS, SLITRK4, TRABD2A, ARHGEF3, NFKBID

Column: pcbi.1010761.s009.xlsx-Fib_GEMs-V5675
Genes (14): GNG8, LAIR1, RLN2, SOSTDC1, NOMO1, STAG3, TMEM158, MAST3, COL14A1, SEL1L3, PRKCB, PTP4A3, CEP128, PTX3

Column: pcbi.1010761.s009.xlsx-Fib_GEMs-V5676
Genes (14): WNT2, EFNA5, C1QA, ZNF182, NDST2, RRAD, SOX2, GZMA, FMO5, NEK8, ZNF410, CPNE5, COL10A1, CD163

Column: pcbi.1010761.s009.xlsx-Fib_GEMs-V5677
Genes (15): PPP1R3F, GSDMB, PDGFA, ZNF683, HRH2, HCAR3, PPBP, ZBED2, KLRG1, AMTN, TLR1, MEI1, THBD, LILRA5, ZC3H10

Column: pcbi.1010761.s009.xlsx-Fib_GEMs-V5678
Genes (15): EREG, LST1, CD177, SLC25A53, CHN2, OCLN, RNASE6, CSF3R, FGFBP2, TLR6, ICOSLG, SLC6A16, CCL4L2, APOBEC3A, CSF3

Column: pcbi.1010761.s009.xlsx-Fib_GEMs-V5679
Genes (13): CD300E, HCAR2, OVOL1, NCOR2, CCL13, FNDC1, ZNF571, S100B, RALGAPA2, EMCN, GREM1, RAB24, GCNT2

Column: pcbi.1010761.s009.xlsx-Fib_GEMs-V5680
Genes (13): SLC18A2, ARRDC5, GRAP2, TMEM100, SPIB, LY75, ADAP1, TNFRSF9, GCHFR, SARDH, ELAPOR1, NBPF10, EOMES

Column: pcbi.1010761.s009.xlsx-Fib_GEMs-V5681
Genes (17): ULK4, TXN, CSF2RA, FBP1, GCC1, PDE6G, ST3GAL5, GAS7, TMEM100, PLCH2, GDPGP1, SCT, TMEM191C, WBP2NL, PDGFRA, NR5A2, ANO9

Column: pcbi.1010761.s009.xlsx-Fib_GEMs-V5682
Genes (15): PODXL, PARP15, GNG4, CCR7, CA2, SLC11A1, DKK1, PGBD4, CD96, ATP8B4, GATD3, ESM1, RIC3, WNT5A, SCGB3A1

Column: pcbi.1010761.s009.xlsx-Fib_GEMs-V5683
Genes (16): UTF1, PROK2, CENPF, CCL21, PLCXD1, CHI3L2, MYBL2, MS4A6A, MSMB, JSRP1, IL36RN, ZNF222, ZG16B, PDGFD, RELN, ZNF410

Column: pcbi.1010761.s009.xlsx-Fib_GEMs-V5684
Genes (15): MPZL2, NCAM1, CD19, LYPD3, EPHA1, SH2D3C, TOR4A, CDCA7, CD52, KLK6, CSTB, ZNF236, TC2N, PTPRB, SLC27A2

Column: pcbi.1010761.s009.xlsx-Fib_GEMs-V5685
Genes (15): MMP9, C5orf63, LTB, SAP25, HUS1B, PLVAP, CATSPERG, PLXDC2, SELL, TRIQK, RUBCNL, SPOCK2, KCNK5, RNASE7, CCL8

Column: pcbi.1010761.s009.xlsx-Fib_GEMs-V5686
Genes (17): SLAMF7, ZMAT1, LYPD2, WBP2NL, SBSN, NTRK1, SMIM1, ZNF862, HELQ, LYVE1, BNC2, TAL1, CXCR3, H1-4, PRSS22, SLC1A7, MMP7

Column: pcbi.1010761.s009.xlsx-Fib_GEMs-V5687
Genes (16): CIDEB, CTSW, SIDT1, CCR2, FNDC1, GCH1, PLAG1, FAXDC2, FAM162B, SLAMF7, TLR5, CD38, SOX2, CBFA2T3, SRGAP3, NR5A2

Column: pcbi.1010761.s009.xlsx-Fib_GEMs-V5688
Genes (17): IGFL2, FGFBP2, ZNF799, HBA2, SPIN4, CD70, RBM34, SLC18A2, LYG2, STEAP2, AGMAT, GIMAP6, CST1, CSF3R, CLDN7, CCDC102B, ATP8A1

Column: pcbi.1010761.s009.xlsx-Fib_GEMs-V5689
Genes (16): COL11A1, TIMD4, EPCIP, CD70, CXCR2, TMEM191C, SULT1A3, ZNF615, WNT2, AGR2, KRTDAP, ZC2HC1C, GPR27, IL3RA, S100Z, RNASE6

Column: pcbi.1010761.s009.xlsx-Fib_GEMs-V5690
Genes (14): E2F5, S100B, MS4A2, SST, GCNT2, CCR1, SCIMP, UBAP1L, FAM184B, LMTK2, LYVE1, NRG1, PRKCQ, MKI67

Column: pcbi.1010761.s009.xlsx-Fib_GEMs-V5691
Genes (17): ST3GAL6, ABI3, FAM13C, CAPN3, AGER, ACOT4, VSIG4, PARP16, SEMA6A, HSPA1L, LYNX1, NINJ2, DTHD1, TMOD2, STAC3, IL36RN, DENND1A

Column: pcbi.1010761.s009.xlsx-Fib_GEMs-V5692
Genes (18): NRROS, CCDC18, HCAR3, ENPP4, SCEL, LDLRAD4, DPT, CACNA2D3, ASGR2, CD177, TMOD1, CD247, ICOSLG, ST6GALNAC3, CCL18, ZNF582, WASHC2C, ZNF525

Column: pcbi.1010761.s009.xlsx-Fib_GEMs-V5693
Genes (14): DAPK2, SENP3, AMY2B, F8A3, FAM24B, CD226, IL1B, NOSTRIN, BIRC5, CD160, MCTP2, ADCK1, PCNX2, PGLYRP2

Column: pcbi.1010761.s009.xlsx-Fib_GEMs-V5694
Genes (15): CD36, PLEKHG3, FAM169A, NTS, DMKN, GJA1, PDGFB, RBP1, TIE1, JCHAIN, AGMAT, WFDC1, CNTNAP3B, NLRX1, IL1B

Column: pcbi.1010761.s009.xlsx-Fib_GEMs-V5695
Genes (16): SIT1, DMGDH, CEACAM1, LYZ, CTSW, HP, IGSF6, GSDMB, CDA, TASL, HIP1R, MAOB, ELN, MUC16, IL7R, GPR65

Column: pcbi.1010761.s009.xlsx-Fib_GEMs-V5696
Genes (16): CEACAM6, H4C5, ENO3, LYVE1, FSD1, PLK1, ZNF585A, LPL, TF, CXCL5, IGF1, GHRL, PDE1B, HAS1, KRT78, PKIB

Column: pcbi.1010761.s009.xlsx-Fib_GEMs-V5697
Genes (16): RGS18, ZNF100, SLC1A7, ADPRM, MTSS1, TAL1, CD79B, S100Z, KRT18, LPAR2, NUSAP1, TESPA1, GPR183, PROX1, WBP2NL, COCH

Column: pcbi.1010761.s009.xlsx-Fib_GEMs-V5698
Genes (14): CLDN4, DSC3, ZNF865, PCDH12, L3MBTL4, CLNK, ACP3, MTUS1, GPX3, PDK4, RAB37, GREM1, IRAG2, HOXB2

Column: pcbi.1010761.s009.xlsx-Fib_GEMs-V5699
Genes (15): IFNG, GATA3, GDF10, CABLES2, GAPDH, R3HCC1L, MNMIP1, NAIP, RASSF2, TAS2R4, SLC11A1, FAM162B, CLDN10, C1orf162, P2RY13

Column: pcbi.1010761.s009.xlsx-Fib_GEMs-V5700
Genes (13): CATSPERG, SEC31B, FLT1, CFP, FAM25A, C19orf33, CXCR3, GPR35, HK3, CD96, IL36RN, ZNF552, LCAT

Column: pcbi.1010761.s009.xlsx-Fib_GEMs-V5701
Genes (17): AK5, FIBIN, FAM25A, DENND3, PPP1R14A, CCL28, CEMIP, MEOX1, PROK2, CPNE7, ACACB, VPREB3, CCNA2, SLN, MB, FXYD2, AKR1C3

Column: pcbi.1010761.s009.xlsx-Fib_GEMs-V5702
Genes (14): TPD52, IL3RA, MSMB, CENPF, LMTK2, IL2RB, KLRG1, HEPHL1, DEGS2, SEL1L3, SIRPB2, ZNF564, ZNF419, RHOU

Column: pcbi.1010761.s009.xlsx-Fib_GEMs-V5703
Genes (15): SLPI, PROX1, SOX18, H1-3, PLA2G2A, PLCB2, GATA3, KLK8, PCNX2, INPP5B, CD40LG, ZNF595, TMIGD2, PRR12, PTAFR

Column: pcbi.1010761.s009.xlsx-Fib_GEMs-V5704
Genes (18): EHF, STXBP6, C5AR1, NLRP3, PRDM8, SYK, PODXL, MLC1, CCDC141, LMOD3, CST7, PAPOLG, PCED1B, ALOX5, ZAP70, KRT86, SEL1L3, APBA2

Column: pcbi.1010761.s009.xlsx-Fib_GEMs-V5705
Genes (15): KLRF1, FLT4, CLDND2, COL10A1, RNASE2, MKI67, CMTM2, GCNT1, ZNF429, NTS, TMEM154, GRAMD1B, GOLGA7B, INSL3, IPCEF1

Column: pcbi.1010761.s009.xlsx-Fib_GEMs-V5706
Genes (14): BPIFB1, SLN, ANO9, ACP6, ZBTB18, IL24, GDPD1, CD300LB, ZKSCAN3, PODXL, SORT1, HBA2, GOLGA7B, MORN3

Column: pcbi.1010761.s009.xlsx-Fib_GEMs-V5707
Genes (15): SDR16C5, SCT, ITGB2, ITGA9, KLRF1, TLR7, CLEC14A, CSF2RB, PIP5K1B, FBXW4, CAPN12, KRT13, MPP7, IL9R, CDC14A

Column: pcbi.1010761.s009.xlsx-Fib_GEMs-V5708
Genes (11): EMB, DOCK2, IKZF3, ADGRG1, COL11A1, LYPD2, NFE2L3, GFI1, CXADR, PLA2G2A, CLEC4A

Column: pcbi.1010761.s009.xlsx-Fib_GEMs-V5709
Genes (15): CLIP4, CMKLR1, PCDH17, NSG1, ABCB4, PTGER2, MS4A6A, KLK8, RGS5, SPOCK2, EPB41, ITGAX, LIMS2, SERPINB13, LRRC17

Column: pcbi.1010761.s009.xlsx-Fib_GEMs-V5710
Genes (18): STATH, ERMP1, SEC31B, MTG1, CDC14A, DEGS2, INSL3, TNFRSF10A, LIM2, CD1D, TNNT1, SPRR2B, SLA, ZNF813, DHRS9, GZMB, FCHO1, IL3RA

Column: pcbi.1010761.s009.xlsx-Fib_GEMs-V5711
Genes (17): TSPAN1, GJB2, ST6GALNAC3, ZNF816, CCDC141, CCL23, GPR160, TFPI2, RIC3, KRT18, GCNT1, SMOC2, FCGR3A, NOP9, RAB33A, TNNT3, GIMAP5

Column: pcbi.1010761.s009.xlsx-Fib_GEMs-V5712
Genes (17): CXCR2, IL10RA, TYROBP, ZNF517, WDFY3, ADAMDEC1, CATSPER1, SLAMF7, INPP4B, RGPD5, FCGR2B, DAPK2, KLRK1, RETN, ALOX5, TMEM164, RASSF7

Column: pcbi.1010761.s009.xlsx-Fib_GEMs-V5713
Genes (16): CES4A, C11orf21, SPINK5, CLEC12A, CD300A, FXYD7, SERF1A, CEP295, PLAC8, CENPF, CDK5R1, SAA1, DUOX2, PROX1, SERPINI1, CA13

Column: pcbi.1010761.s009.xlsx-Fib_GEMs-V5714
Genes (14): PLCB1, GDF15, PLCL1, ZNF41, HHEX, ZNF526, CYP24A1, ICA1, KLK6, FGFBP2, CD40LG, CYP3A5, MKI67, LRCOL1

Column: pcbi.1010761.s009.xlsx-Fib_GEMs-V5715
Genes (14): TC2N, NELL2, PIK3R5, RNF39, PTGES, CD1A, CR1, TNNI2, SHROOM4, HAVCR2, ARHGEF15, ZSCAN12, FRMD3, SERPINB13

Column: pcbi.1010761.s009.xlsx-Fib_GEMs-V5716
Genes (14): ITGB2, AGR3, CCL11, MARCO, ARHGEF15, F8A3, MPHOSPH9, CYB5R5, JAML, H4C8, CLEC4D, SLC16A13, ERP27, C1QB

Column: pcbi.1010761.s009.xlsx-Fib_GEMs-V5717
Genes (15): SNCG, SP4, DGKE, CALML3, IL33R, CD38, ADGRG1, CD200R1, NDST2, DPP4, NR5A2, EPCIP, MMP12, KRT80, PPM1N

Column: pcbi.1010761.s009.xlsx-Fib_GEMs-V5718
Genes (15): CD1E, CLDND2, CDH5, DKK1, RINL, JAM2, IL10, TSPAN32, DEFB4A, VIPR2, MPP7, SH2D3A, LPCAT2, KRT6C, PIK3CG

Column: pcbi.1010761.s009.xlsx-Fib_GEMs-V5719
Genes (15): KCNK5, CCR1, MATN2, NSG1, BFSP2, ITGB8, MYCT1, KLRB1, IGLL5, PDE3B, TMC5, LY6G5C, CCL13, GPX3, SST

Column: pcbi.1010761.s009.xlsx-Fib_GEMs-V5720
Genes (16): IL11, CRABP1, FABP4, TLR1, WFDC1, MAL, DRC12, TMPRSS11B, KRT19, NR2C1, HK3, NR2F1, ZNF624, FCGR2B, SMKR1, KLK8

Column: pcbi.1010761.s009.xlsx-Fib_GEMs-V5721
Genes (17): KRT6C, KRT75, ASGR1, ACKR3, HRH2, SWT1, SNCG, COL11A1, TGM1, BANK1, SLITRK4, CH25H, IL2RA, POU2AF1, TMOD1, UBASH3A, ITGB2

Column: pcbi.1010761.s009.xlsx-Fib_GEMs-V5722
Genes (15): PROCA1, LRRC2, PTPRB, SNX20, CST1, GPR146, SMIM1, CLEC10A, ARMH1, LMO2, ICA1, ANKS1B, H2BC15, RALGPS2, ASRGL1

Column: pcbi.1010761.s009.xlsx-Fib_GEMs-V5723
Genes (15): VIPR2, DNHD1, CCDC191, TMEM164, CEP126, SLITRK4, CPEB3, LMTK1, TMEM229B, CD74, FGD2, ARHGEF37, FAM13C, AKAP5, RASGRP4

Column: pcbi.1010761.s009.xlsx-Fib_GEMs-V5724
Genes (15): SULT1C4, NELL2, CD5, MYB, SMAD9, ABCB1, DENND1A, CCN5, IL23A, P2RY14, ADRB2, NKG7, HOXB3, SYP, FBP1

Column: pcbi.1010761.s009.xlsx-Fib_GEMs-V5725
Genes (13): DYRK1B, CIMIP2B, LYZ, FOXP3, ZBED2, ZBTB33, CLDN1, CD160, IL36RN, CNTNAP3B, FCAR, APOLD1, KIR2DL1

Column: pcbi.1010761.s009.xlsx-Fib_GEMs-V5726
Genes (15): CD160, SIRPG, CCRL2, ZNF484, CXCR2, SLC1A7, PPBP, IL33R, LMTK1, RAPGEF1, ENHO, RHEX, CCR4, TLR1, ABCD2

Column: pcbi.1010761.s009.xlsx-Fib_GEMs-V5727
Genes (14): TNFRSF13C, SCX, KIR2DL3, FAM3D, BCL11A, MMP12, NEFL, OLIG1, SHISAL2A, SPMIP4, DOK3, NKG7, PSD4, SLC27A2

Column: pcbi.1010761.s009.xlsx-Fib_GEMs-V5728
Genes (13): RELCH, LAX1, SST, CR1, ARMH1, CLDN1, PDZD4, TNFSF4, GNG4, C2orf42, FSD1, CDC20, CPEB3

Column: pcbi.1010761.s009.xlsx-Fib_GEMs-V5729
Genes (15): NKD2, FAM162B, ZXDA, GREM1, LRCOL1, FHIP2A, CD6, ANKRD55, PSD4, SLC2A14, APOD, ARID3B, CLEC10A, TOP2A, FGD3

Column: pcbi.1010761.s009.xlsx-Fib_GEMs-V5730
Genes (14): TMCC3, GPAT3, TLR7, APOBEC3F, POU2AF1, ARHGAP25, TM4SF18, BTBD9, NSMAF, PERP, CHST13, ICOSLG, ACBD4, CCRL2

Column: pcbi.1010761.s009.xlsx-Fib_GEMs-V5731
Genes (16): ASPHD2, RELN, ZNF689, ENPP4, NAP1L2, GATA2, MAL, SAMSN1, SORL1, GTSF1, PLCL1, MCAM, HOXD9, SLC24A1, ADCY7, SLN

Column: pcbi.1010761.s009.xlsx-Fib_GEMs-V5732
Genes (15): FZD10, RBP7, DPF3, H4C16, NCF1, IL1R2, SMOC2, RLN1, CD300LF, KRT6B, SOX17, SLX4, IL2RA, CACNA2D4, ZNF597

Column: pcbi.1010761.s009.xlsx-Fib_GEMs-V5733
Genes (13): ZNF606, SNAI3, C1orf162, GDPD1, MARCO, UNC13D, ALPL, KIR2DL1, TXNDC16, GCNT2, WNT2, DNAAF1, RELN

Column: pcbi.1010761.s009.xlsx-Fib_GEMs-V5734
Genes (16): CD163, GDF10, C2orf42, ANGPTL4, CCL18, TIPE2, TNFSF14, ZNF862, SLC25A40, ARL4C, ASPM, RGS9, PLVAP, CHST13, SELP, IVL

Column: pcbi.1010761.s009.xlsx-Fib_GEMs-V5735
Genes (15): CXCL5, TM4SF18, SH2D2A, CCDC97, STEAP1, ZG16B, MLC1, TOP2A, CEACAM1, LIPE, MZB1, ITGA9, TOGARAM2, MTHFSD, HSH2D

Column: pcbi.1010761.s009.xlsx-Fib_GEMs-V5736
Genes (16): PRELP, PPM1L, PDE4D, CR1, ZNF571, CCL19, ST3GAL5, SHD, DES, NR5A2, TK1, KLK11, CD74, TMOD1, PAEP, LRP2BP

Column: pcbi.1010761.s009.xlsx-Fib_GEMs-V5737
Genes (16): PLA2G7, CDC20, IL11, SPN, CST7, GPR160, AURKB, SIGLEC10, TMEM244, PADI4, HEATR3, AP4E1, TMPRSS6, PDE6G, SLAMF9, CENPM

Column: pcbi.1010761.s009.xlsx-Fib_GEMs-V5738
Genes (17): CLIP4, FAM3D, CCR1, TM4SF18, CD86, ACSL6, GPX2, RAB33A, TRAT1, SPIB, CCDC146, KLHDC7B, EPCAM, CCL18, GIMAP6, SFMBT2, SLC8B1

Column: pcbi.1010761.s009.xlsx-Fib_GEMs-V5739
Genes (10): CXCR2, ZNF136, HSPA1L, IL2RB, APOBEC3A, BMF, PID1, GLT1D1, MMP13, CNTNAP3B

Column: pcbi.1010761.s009.xlsx-Fib_GEMs-V5740
Genes (15): ZNF320, SPP1, CD86, E2F5, FOLR2, ZNF773, SLCO2B1, KCNE3, TFR2, GPR27, NFE2L3, UBA7, TRIM39, LGALS7B, HEY1

Column: pcbi.1010761.s009.xlsx-Fib_GEMs-V5741
Genes (16): LRRC15, SSX2IP, ALOX5AP, C2CD4B, GPC3, ICOSLG, NUP210, NCCRP1, SMOC2, CD5, SYP, SLAMF7, P2RX7, RIPOR2, STAG3, PTGDS

Column: pcbi.1010761.s009.xlsx-Fib_GEMs-V5742
Genes (15): SLA2, ZNF484, TNNT1, IL36G, GZMA, SGSM1, IKZF2, IL33R, MMP12, UBAP1L, FUT7, TADA2B, SATB1, SLC16A11, ZNF43

Column: pcbi.1010761.s009.xlsx-Fib_GEMs-V5743
Genes (14): NKG7, LRFN1, CD8B, FBP1, GRAP, ZNF738, TYMS, HEPHL1, CCR4, BIRC5, TPD52, SPN, TMEM86B, SERPINB4

Column: pcbi.1010761.s009.xlsx-Fib_GEMs-V5744
Genes (15): ZBTB33, SMKR1, VNN1, CMKLR1, CMTM2, SAMSN1, ASPM, XCL2, SLC16A6, NINL, SEMA3B, GJB6, MFAP5, ALDH3A1, TIGIT

Column: pcbi.1010761.s009.xlsx-Fib_GEMs-V5745
Genes (16): SLC16A6, GPX3, LMTK2, PI16, SPN, TF, ZAP70, ARHGAP25, CAVIN2, CEP295, CNTNAP3B, UBAP1L, RBP7, CABLES2, PROB1, NIBAN3

Column: pcbi.1010761.s009.xlsx-Fib_GEMs-V5746
Genes (16): STAG3, IGSF6, VPREB3, P2RY13, CP, FCER1A, GRK3, RAB33A, ZNF879, LRP2BP, DYNLT2, WNT10A, MMP13, SLC16A6, MCEMP1, H2AC8

Column: pcbi.1010761.s009.xlsx-Fib_GEMs-V5747
Genes (13): SH2D3C, LYPD2, HARBI1, CXCR3, FBXO48, COX4I2, SFMBT2, NTS, KDR, SPMIP8, RPS29, ELAPOR1, RELN

Column: pcbi.1010761.s009.xlsx-Fib_GEMs-V5748
Genes (14): RIC3, HFE, TNNC1, JAKMIP1, CD28, TM6SF1, KLRF1, COMP, H2BC15, LTC4S, CYBB, ADRB2, NUDT17, SIGLEC10

Column: pcbi.1010761.s009.xlsx-Fib_GEMs-V5749
Genes (16): ASCL2, FCRL6, CNOT6, KRT14, TASL, ICA1, MESP1, GIMAP5, AMZ1, IQCN, CDC20, RGS13, WBP2NL, SFN, NLRP12, ZAP70

Column: pcbi.1010761.s009.xlsx-Fib_GEMs-V5750
Genes (16): ZNF551, CARF, IL10, KRT7, FCER1G, PUS10, CCR10, CD160, FCGR3A, IKZF4, CD5, CYYR1, NHLRC4, SMPD3, ERP27, WFDC1

Column: pcbi.1010761.s009.xlsx-Fib_GEMs-V5751
Genes (15): CCNB2, TLR1, COL17A1, CD160, HOPX, APBB3, LAMP3, CCL4, CCL7, MMP12, PLEKHM1, PGLYRP2, MATK, ENO3, AMT

Column: pcbi.1010761.s009.xlsx-Fib_GEMs-V5752
Genes (11): AMPD3, RHOJ, TNFRSF10A, STAC3, ARAP2, ANKS1B, F2RL3, FRAT1, KIR2DL3, FBLN5, CHIT1

Column: pcbi.1010761.s009.xlsx-Fib_GEMs-V5753
Genes (13): ACP5, C1QB, SIRPB1, PYHIN1, GALNT6, DMXL1, CD8A, KIR2DL1, KLHL6, ADGRL2, LY86, RIC3, AMY2B

Column: pcbi.1010761.s009.xlsx-Fib_GEMs-V5754
Genes (13): LY9, ZNF2, TDO2, GNG8, ASRGL1, CMTM8, PREX1, AK9, DES, SLAMF7, LY6D, TFF3, WNT10A

Column: pcbi.1010761.s009.xlsx-Fib_GEMs-V5755
Genes (12): RPTOR, CD226, SLAIN1, STC2, BPIFB1, EPCAM, BCL2A1, STAB1, CXCL6, JHY, LPL, P2RX1

Column: pcbi.1010761.s009.xlsx-Fib_GEMs-V5756
Genes (13): TOGARAM2, SRGN, RGS5, PI16, BANK1, ITGA9, MAGIX, WBP1, TRABD2A, ATP8A1, STAG3, PRKCB, ZNF410

Column: pcbi.1010761.s009.xlsx-Fib_GEMs-V5757
Genes (11): SMIM43, MS4A6A, ZNF329, TMEM161B, C1QC, ALDH1A3, SLC11A1, UPK1B, HS3ST1, TKTL1, TSPOAP1

Column: pcbi.1010761.s009.xlsx-Fib_GEMs-V5758
Genes (12): CD1C, NTS, KICS2, POU2AF1, SERINC2, KLHL25, PRSS8, S1PR5, GDF10, CPAMD8, C12orf60, SULT1B1

Column: pcbi.1010761.s009.xlsx-Fib_GEMs-V5759
Genes (14): COL19A1, SOX2, CXCL6, PSCA, APOBEC3H, TOGARAM2, TPD52, NCCRP1, CCNB2, TYMS, IFITM10, C3, PMCH, THBD

Column: pcbi.1010761.s009.xlsx-Fib_GEMs-V5760
Genes (16): CD8A, CACNA2D3, LPL, CDAN1, CCR10, TINAGL1, CPNE7, BCL11A, NRGN, FRZB, TRIM14, ZNF100, ACP3, LILRA2, ZNF407, SSTR3

Column: pcbi.1010761.s009.xlsx-Fib_GEMs-V5761
Genes (16): FLVCR2, STAB1, CLIC5, STATH, MBOAT1, SPIB, CLEC7A, TNNI2, CXCR3, IL33, DENND1A, PAQR6, AK5, NXPH4, PADI4, GPAT3

Column: pcbi.1010761.s009.xlsx-Fib_GEMs-V5762
Genes (14): P2RX7, PLCL1, TRUB1, CD8B, LRP2BP, CENPV, FAIM2, SIRPG, SORT1, CD5, RAB11FIP4, SPRR2G, POLG2, MS4A4A

Column: pcbi.1010761.s009.xlsx-Fib_GEMs-V5763
Genes (15): ARL4C, FLT4, PRCD, KCNN4, CLEC10A, NMUR1, FCRL6, ARMH1, FCRLA, CEACAM1, CYSLTR2, GPC3, CRABP1, FCRL1, PTCRA

Column: pcbi.1010761.s009.xlsx-Fib_GEMs-V5764
Genes (16): TIMD4, CDH5, RNASE1, CYSLTR1, GATA2, KRT7, COL8A1, LPAR2, CTSG, HOPX, SPNS3, LIMD1, IRF8, PLAC8, CDK1, MFAP5

Column: pcbi.1010761.s009.xlsx-Fib_GEMs-V5765
Genes (15): FGD3, VNN2, COG1, TMPRSS11B, CD80, SIT1, TMEM161B, NBPF12, KIR2DL4, JAML, MMP25, ICOS, AURKB, AGAP9, TMEM273

Column: pcbi.1010761.s009.xlsx-Fib_GEMs-V5766
Genes (18): JHY, GPA33, NXPH4, KIAA0825, VPS33B, RRM2, CST1, ZNF280C, CTC1, CMTM2, CCR2, YPEL1, CLEC4G, ZNF879, CCDC18, LPL, SH2D1B, EPCIP

Column: pcbi.1010761.s009.xlsx-Fib_GEMs-V5767
Genes (15): RUBCNL, IL21R, TMPRSS6, TM7SF2, C20orf204, TNFRSF13C, MARCO, SPP1, S100P, MMRN2, DENND2D, CD4, DAPK2, GIMAP6, MCOLN2

Column: pcbi.1010761.s009.xlsx-Fib_GEMs-V5768
Genes (12): GIMAP7, TOGARAM2, CXCR2, FAXDC2, TRAPPC9, INPP4B, LIM2, FGD2, ATF7IP2, TLR6, FABP4, EFNA5

Column: pcbi.1010761.s009.xlsx-Fib_GEMs-V5769
Genes (14): AFF3, TRAPPC5, ZNF526, SLC14A1, KLK6, ZBTB32, SBSN, NFE2, TNFSF14, KRT81, FAM13C, ANKRD22, MYL2, STARD4

Column: pcbi.1010761.s009.xlsx-Fib_GEMs-V5770
Genes (12): ABCA2, PLCXD1, SCIMP, CD33, FOXP3, HS3ST1, AHNAK2, DLEU7, BEX5, SORL1, TRAPPC5, COXFA4L2

Column: pcbi.1010761.s009.xlsx-Fib_GEMs-V5771
Genes (16): LRFN1, DKK1, GJA4, TMEM229B, ACE, CLIC5, RETN, STRADB, ADM5, LFNG, ATG9B, ABI3BP, LGALS2, STAP1, TMEM86B, FCRL6

Column: pcbi.1010761.s009.xlsx-Fib_GEMs-V5772
Genes (14): SHD, ITGA9, LILRA5, GNG4, MLC1, CEMIP, HASPIN, TIGIT, GPX2, THEMIS, SEMA6B, MMP7, SERPINB7, AQP3

Column: pcbi.1010761.s009.xlsx-Fib_GEMs-V5773
Genes (14): BORCS6, CAMK4, GPX3, HDC, CD2, ESAM, CDCA7, SHROOM4, ZNF571, PRICKLE4, PLEKHB1, ADAMDEC1, CLMB, PYHIN1

Column: pcbi.1010761.s009.xlsx-Fib_GEMs-V5774
Genes (12): VSTM1, PRKCB, ZNF256, APOD, MATN2, ESM1, CYBB, CCR4, RASGRP4, TREM2, GPR27, MBTD1

Column: pcbi.1010761.s009.xlsx-Fib_GEMs-V5775
Genes (13): MYEF2, NCF2, TLR1, PCLAF, CLEC4E, FCRL3, NMUR1, CCL7, IGF1, ADM5, GATA2, GCNT2, AZGP1

Column: pcbi.1010761.s009.xlsx-Fib_GEMs-V5776
Genes (14): PDGFB, VAV1, TNNT1, CLEC4C, CMKLR1, EXOC8, ZNF253, FDCSP, RNASE2, BANK1, LAIR2, NME8, LPL, ADAM28

Column: pcbi.1010761.s009.xlsx-Fib_GEMs-V5777
Genes (14): CLEC4C, KIR2DL3, ATG9B, GPR18, ACE, TMPRSS2, FCHSD2, PRDM15, KRT13, IGF1, TXK, CD74, REM2, CD160

Column: pcbi.1010761.s009.xlsx-Fib_GEMs-V5778
Genes (18): RETN, ZNF624, TLR7, EPB41L3, SMIM1, PARD6A, HEPHL1, MAOB, LCE3D, VIPR2, SPNS2, TTC16, LMO2, EIF5AL1, SERPINB13, CD1D, ZNF75D, MPZL2

Column: pcbi.1010761.s009.xlsx-Fib_GEMs-V5779
Genes (16): GNG8, KDR, AKR1B10, LAT2, MKI67, LRRC69, SRGN, NDST2, CCL18, GIMAP5, MAL, LILRB1, TTC9, PSCA, CASS4, NR5A2

Column: pcbi.1010761.s009.xlsx-Fib_GEMs-V5780
Genes (12): OTOA, JAG2, LILRB4, AKAP5, MYO15B, IL11, MZB1, ANKRD55, ZNF225, NMUR1, MYCT1, ABI3BP

Column: pcbi.1010761.s009.xlsx-Fib_GEMs-V5781
Genes (15): SNED1, UBASH3A, TSPAN32, CENPM, RHCG, MYO15B, PRKCQ, CD244, IGF2, CD300C, CEACAM21, ACSM3, TDRD9, KIAA0513, KLK1

Column: pcbi.1010761.s009.xlsx-Fib_GEMs-V5782
Genes (14): ADM5, PLCL1, LAT2, SPRR2F, MUC4, BANK1, IL36RN, CD300A, SRGN, GPR18, AK5, BCL2A1, CPEB3, FAM110D

Column: pcbi.1010761.s009.xlsx-Fib_GEMs-V5783
Genes (15): CCNYL1, CYB5R5, LGALS2, DENND1C, KRT78, RCSD1, CCR5, NCF1, GPR34, RNF43, NICN1, F13A1, L1TD1, ATG9B, SPRR2E

Column: pcbi.1010761.s009.xlsx-Fib_GEMs-V5784
Genes (14): CABLES2, NDOR1, TMEM86B, KLK8, RNASE6, LMTK3, DAPK1, HBA1, KLK6, DMGDH, ITGAM, CCR7, TNFRSF9, SAA2

Column: pcbi.1010761.s009.xlsx-Fib_GEMs-V5785
Genes (17): POU3F1, ASB2, BLNK, PLCXD1, NMUR1, OLR1, S100A14, KANSL1L, NINJ2, GPAT3, BCL2, SULT2B1, VSIG4, IL21R, LY75, LIPT2, ITK

Column: pcbi.1010761.s009.xlsx-Fib_GEMs-V5786
Genes (16): TSHZ2, LPCAT2, CXorf65, TNNC1, KCNA3, ZNF169, KCNMB3, MAN1C1, INO80D, HEPHL1, DNAJC27, TIMD4, HP, BRCC3, LPAR5, KRT75

Column: pcbi.1010761.s009.xlsx-Fib_GEMs-V5787
Genes (14): PTX3, CLEC10A, ZBTB16, NEK5, IKZF3, KLRC2, KLRG1, ADAMDEC1, KLRC1, STC1, DSC2, SHD, GNA15, KIR2DL4

Column: pcbi.1010761.s009.xlsx-Fib_GEMs-V5788
Genes (14): TGFBR3L, CD1D, CXCL5, ADGRG3, C1QTNF3, DEFB1, CMKLR1, TMEM143, CNTNAP3B, GZMA, TBX1, PODXL, SNX20, SERPINB2

Column: pcbi.1010761.s009.xlsx-Fib_GEMs-V5789
Genes (13): KLRF1, HBA1, DPT, GDF10, S100A2, SLC16A6, GPR27, HCAR2, RAPGEF3, VAV3, PITPNM2, MAP2K6, ANKMY1

Column: pcbi.1010761.s009.xlsx-Fib_GEMs-V5790
Genes (13): AGER, PPIAL4G, FAM162B, ALPL, TMSB15B, FAM184B, PDZD4, UBASH3A, ST3GAL5, RBKS, KRT6C, PLXNC1, OPRM1

Column: pcbi.1010761.s009.xlsx-Fib_GEMs-V5791
Genes (16): CXCL17, LRP2BP, WIPF3, ZCCHC18, PROCA1, AMPD3, CLCA2, LGALS7B, MMP9, PROB1, LY75, RTN1, SLC16A11, S100B, MARCO, DEPDC5

Column: pcbi.1010761.s009.xlsx-Fib_GEMs-V5792
Genes (14): FMO5, SNX10, GPX3, TRIM46, KLRC4, CRTAM, IL1B, IGSF6, CEACAM21, ODAPH, CCNA2, DMKN, PRKCQ, KLRC1

Column: pcbi.1010761.s009.xlsx-Fib_GEMs-V5793
Genes (16): CCDC170, PILRA, SELE, RBP7, MFAP5, NCF1, GOLGA7B, SPRR2F, HSF4, LILRA6, MPP7, CDH6, CXCL17, CHST13, ZNF879, OSCAR

Column: pcbi.1010761.s009.xlsx-Fib_GEMs-V5794
Genes (18): ITGA10, KLHDC7B, CCL3L3, IL18RAP, FGFBP1, HK2, SULT1C4, PPP1R3F, PTGIS, HAVCR2, KIR2DL1, ADGRL4, CCR6, TPD52, ZNG1B, CCDC141, NDST2, GZMK

Column: pcbi.1010761.s009.xlsx-Fib_GEMs-V5795
Genes (13): CTSG, IL22, INSL3, RGS1, ATG9B, STXBP6, TRIM58, CD300LF, COCH, VNN2, SPMIP4, ALDH5A1, TNFRSF18

Column: pcbi.1010761.s009.xlsx-Fib_GEMs-V5796
Genes (15): ZBTB18, IL17A, DENND2C, CPNE5, ZNF319, MCF2L2, RGS5, PROK2, TFF3, RHOJ, CMKLR1, IL7R, CD86, CNNM3, TLR6

Column: pcbi.1010761.s009.xlsx-Fib_GEMs-V5797
Genes (16): RNASE2, KRT86, BACH2, C1orf162, TLR5, SPIB, SAP25, PCDH1, PIGN, ZNF142, ATAD2, ZNF253, CD177, LYL1, SIRPB2, ITIH5

Column: pcbi.1010761.s009.xlsx-Fib_GEMs-V5798
Genes (15): DAPP1, ZNF280B, TMEM144, CENPL, TGFBR3, KLK10, HS3ST3B1, ARHGEF37, PARP16, GRAP, GNAO1, JAKMIP1, EHF, NCF2, PPP1R16B

Column: pcbi.1010761.s009.xlsx-Fib_GEMs-V5799
Genes (12): ADTRP, A2ML1, ZNF784, CIITA, NR5A2, NTRK1, PLCH2, PDE6B, ANXA3, ITM2A, MNDA, THBD

Column: pcbi.1010761.s009.xlsx-Fib_GEMs-V5800
Genes (15): CD7, H3-5, SLC1A7, ARHGEF15, FCRL6, ALG11, MS4A4A, L1TD1, BIRC5, C1orf162, HASPIN, CP, JAKMIP2, ARMH1, MAOB

Column: pcbi.1010761.s009.xlsx-Fib_GEMs-V5801
Genes (13): SIDT1, GRAP2, CAVIN2, CMKLR1, GPC3, CSF3, CD300A, FLT4, PTPRB, NR5A2, AMY2B, DSC3, HAL

Column: pcbi.1010761.s009.xlsx-Fib_GEMs-V5802
Genes (16): STAG3, LILRB2, MYL2, SIT1, CCNA2, LGALS2, FGFBP1, PTX3, ARMH1, KLRC2, PRELP, RTN1, CPEB3, SLA, NVL, TENT5C

Column: pcbi.1010761.s009.xlsx-Fib_GEMs-V5803
Genes (16): TNNI2, LILRB2, NXPH4, PTCRA, DMKN, SLC2A14, CPEB3, SMIM1, PRH1, NLRC3, BIRC5, SH2D1A, PCDH17, SERPINI1, NCF2, CD52

Column: pcbi.1010761.s009.xlsx-Fib_GEMs-V5804
Genes (15): ABCA7, CD34, MPZL2, TMEM191B, SYNJ1, SEMA7A, SOX2, YY2, NUP210, GZMK, BTBD9, ADGRL2, FGFBP2, AMZ1, LMTK1

Column: pcbi.1010761.s009.xlsx-Fib_GEMs-V5805
Genes (15): OVOL1, SH2D3C, P2RY13, GZMK, ZNF551, PDPN, ITK, PARP15, AMPD3, ICA1, TGM1, LGALS7B, LIM2, RBP7, BCL11A

Column: pcbi.1010761.s009.xlsx-Fib_GEMs-V5806
Genes (18): LYG2, CD96, PRG4, RCSD1, FGR, CD86, PRSS8, ARHGEF37, SPIB, ACRBP, CSF3R, LGALS7B, DES, MTHFSD, ADAP2, CCDC141, SIDT1, FCRLA

Column: pcbi.1010761.s009.xlsx-Fib_GEMs-V5807
Genes (16): CXCL17, STC1, SST, STEAP2, APOLD1, KIF19, DEFB4A, IL23A, C16orf54, NCR3, TMEM244, FCSK, DMGDH, TM4SF18, S100A7, ENHO

Column: pcbi.1010761.s009.xlsx-Fib_GEMs-V5808
Genes (17): SLC27A2, CHRNA1, SEC31B, PCDH17, ZAP70, CD52, H1-3, SPINK2, CISH, ARHGAP25, LILRB4, TMCO6, RASGRP3, MYBL2, LST1, IL11, DNASE1L3

Column: pcbi.1010761.s009.xlsx-Fib_GEMs-V5809
Genes (14): DSC3, ADCY7, TLR4, MLC1, PROK2, SMIM1, KLRF1, LY9, CLIC5, RFX7, MMP13, DMGDH, HSPA1L, BICDL1

Column: pcbi.1010761.s009.xlsx-Fib_GEMs-V5810
Genes (12): ZNF319, ZDHHC2, CXCL17, FPR1, AMY2B, SAMSN1, SPIB, NKG7, SPRR2B, KRTDAP, TNIP3, JAML

Column: pcbi.1010761.s009.xlsx-Fib_GEMs-V5811
Genes (11): REM2, CYP24A1, RNASE7, ADGRG3, TMPRSS2, ARHGAP19, CD34, SLC6A16, ST6GALNAC3, CD80, TPD52

Column: pcbi.1010761.s009.xlsx-Fib_GEMs-V5812
Genes (17): TRAT1, EFNA5, RPS27, SLC46A3, SMIM5, CD1E, COL7A1, GCHFR, HAS1, VMO1, TNFSF13B, P2RY14, KLRB1, CCDC141, NOD2, CD70, SH3BGRL2

Column: pcbi.1010761.s009.xlsx-Fib_GEMs-V5813
Genes (10): ADGRF5, TMPRSS11A, CLDN10, SEPSECS, ZNF683, RASSF2, GNG4, C6orf136, NUP210, DRAXIN
